Gene lists read by software from the paper's tables and supplementary files (Rummagene). Names were converted to human gene symbols, whatever the organism studied; row order is not kept.

Genes (622): HSPD1, SERPINE1, SPHK1, DUSP10, NLRP6, PRKCQ, TOLLIP, STARD7, CYP26B1, TNF, AFAP1L2, MYLK3, MYD88, AIF1L, CCL24, NOTCH1, CSPG4, DEFB1, NLRP10, CSF1R, HIF1A, FNDC4, CCL2, CCR4, FOXF1, IL36G, LTB4R, PTAFR, CD276, PLGRKT, PTGER2, PER1, CRHBP, SOD1, JAK2, IL18, RPS6KA5, CCR1, AGTR1, DDX3X, CCRL2, LTA, MCOLN2, TREM1, ZC3H12A, CELF1, LGALS1, CCN4, CDH5, EPHA2, CD40, SCGB1A1, FASLG, CRH, TNFSF4, ADORA1, GHRL, EZH2, AKNA, AREL1, RPS19, TIRAP, MEFV, KRT1, H2BC1, LOXL3, NAPEPLD, ALOX15, GSDMD, MIF, ODAM, CXCL5, CCR5, NR1D2, PJA2, BCR, BAP1, ANXA1, TIMP1, IL16, CHRNA7, KRT16, RELB, NR1H4, CYP19A1, TLR1, VNN1, FPR2, TLR7, SERPINF1, APOE, PTGER4, ACKR1, SERPINB9, ECM1, GSTP1, MKRN2, IL22, WDR83, IL2RA, LAT, CIITA, EPHX2, RABGEF1, EPHB2, CX3CL1, C1QTNF3, PYCARD, PTGES, KNG1, NPY5R, IER3, IL33, FFAR3, SCYL3, ISL1, NLRP5, NMI, CD81, CCR6, PRDX2, CCR2, IL27, IL33R, SBNO2, CD47, ETS1, SELENOS, AIMP1, CXCL17, S100A8, ADAM17, CEBPB, MAPK14, ITGB6, BMPR1B, CXCR6, ADAM8, PGLYRP2, HYAL2, HYAL1, VPS35, GGT5, TYRO3, FEM1A, NUPR1, GJA1, USP18, METRNL, F2R, IL17C, WFDC1, CHST1, OSM, ADIPOQ, CERS6, IL1RAP, BCL6, PTGS1, PLA2G2D, BDKRB2, CCL11, CD96, TREX1, ACP5, DHRS7B, IL17RA, ESR1, AGER, IL31RA, PTGIR, CAMK2N1, JAM3, IL17RB, HPSE, APOA1, CDK19, ANKRD42, CLOCK, PDCD4, DROSHA, AIM2, PARP4, DAB2IP, CASP12, SCN9A, CCL5, AHCY, HMGB1, PRKCZ, NR1D1, VCAM1, CCL4, LY96, CASP6, CUEDC2, C5AR1, IL38, OTULIN, GPS2, PNMA1, IL20RB, FGFR1, MECOM, KDM6B, ZMPSTE24, NOD2, NFKB2, ABI3BP, DUOXA2, CHST2, NPY, TNFRSF4, DDT, GPR17, ADORA2B, PBXIP1, TUSC2, UCN, THEMIS2, IL17B, CNR2, SGMS1, GPR33, HNRNPA0, DUOXA1, CYSLTR1, IL17A, ADCYAP1, CCN3, SHPK, TSLP, NFKBIA, CCR7, TARM1, FANCD2, TRIM55, FFAR4, IL5RA, NLRC4, PLA2G3, F3, C1QTNF12, ICAM1, GPX4, MSMP, IL1B, AHSG, ZFP36, IL36B, ITGB2, NLRP3, IGFBP4, SMAD3, STK39, TLR4, PSMA1, AKT1, ACE, TCIRG1, FUT4, SHARPIN, CXCL13, LPCAT3, S1PR3, IL17RE, ZBP1, OPRM1, TACR1, EIF2AK1, IL17D, TRPV4, CYLD, UFL1, LPL, PARK7, LETMD1, GPER1, F2RL1, DNASE1, ADA, KL, TIPE2, IRF7, HMOX1, ENPP3, NLRP14, EDNRA, GPRC5B, MVK, CUL3, TNC, SCNN1B, BMP2, ITGAV, SETD4, NRROS, LRRC19, IL18RAP, C4B, XCL1, S100A7A, RASGRP1, PTPN2, ALDH2, LY86, LRFN5, PLD3, TRAF3IP2, OGG1, ADCY7, LGALS2, RIPK1, FASN, STAT3, SMAD1, PPARA, NCF1, CALCRL, ACER3, SDC1, PPARD, NDUFC2, ADRB2, IRAK2, C3, PF4, PTGIS, ARG2, PPARG, HMGB2, ADORA2A, GGT1, ABR, RICTOR, CCL20, TRIL, IFI35, PTGFR, ZP3, DHX36, LEP, MUC19, CYBB, IL1A, ALOX5, STING1, GPX1, DHX9, APP, GBP5, ABCD2, FOXP3, LYN, RPS6KA4, SPINK7, LACC1, PIK3CG, CCL8, TAC4, ATRN, NOTCH2, CX3CR1, B4GALT1, CCL19, SPATA2, IL4, CELA1, MGLL, CCL17, GAL, IL1R2, CXCL2, HK1, CYBA, IL18R1, SLAMF1, ADRA2A, FFAR2, HYAL3, REG3A, PROC, SOCS3, IL17F, MEP1B, GRN, TREM2, PSMB4, ABCC1, CLCF1, PIK3CD, THBS1, CD5L, GHSR, PTGS2, IL17RC, CCL7, PDE2A, IL1R1, MS4A2, MCPH1, PLA2G2E, IL6, CTSS, F2, RORA, IL10, TLR8, NOS2, CALCA, WNT5A, GATA3, CEBPA, IL5, IRF3, HAMP, STAT5A, CFH, MFHAS1, ACVR1, CXCL10, TLR5, TLR9, LGALS9, SELP, CXCR3, C2CD4A, DPEP1, SLC7A2, BCL6B, AXL, IL36RN, HP, GPR4, ELF3, CXCL9, TCN1, IL23A, CD24, FOXP1, CD6, PLA2G10, MAP2K3, RTN4, PTGDR, HCK, CAMP, TNIP2, FABP4, CAMK1D, TNIP1, NR1H3, PLA2G4A, APOD, CLEC10A, NDST1, NFKBIZ, HDAC7, FPR3, CD68, TAC1, LDLR, RHBDD3, PLAA, TGM2, WNK4, SCYL1, AGTR2, TNFRSF1B, OLR1, SUCNR1, STAT5B, MAPKAPK2, CNTNAP2, AP3B1, IL1RN, CCR3, BTK, TRPV1, RELA, CXCL3, C3AR1, ADAMTS12, SELE, TNFSF18, HRH4, MTOR, TGFB1, TSPAN2, LBP, APPL2, DAGLB, BRD4, SMPDL3B, TBXA2R, CD14, NKIRAS2, DNASE1L3, CMKLR1, RB1, NLRX1, IL36R, LILRA5, CSRP3, CD28, CARD9, CD163, NDFIP1, NFKBIB, CSF1, PPBP, PDE5A, SETD6, TLR3, CTNNBIP1, IL4R, APPL1, ACKR2, NLRP12, BST1, LIPA, IL36A, GIT1, SIRPA, SOCS5, CXCR2, IDO1, C5AR2, GPSM3, ABCD1, IL23R, CASP4, AOAH, S100A9, KPNA6, HAVCR2, PTGER1, NFKBID, IL2, MACIR, CD40LG, LTB4R2, IFNG, NT5E, IL25, A2M, FUT7, LIAS, CD180, CMA1, ELANE, UMOD, PRKD1, AOC3, HGF, AIF1, LXN, TBC1D23, FANCA, MAS1, NINJ1, KIT, NLRC3, IL13, TNFAIP3, KARS1, RARRES2, TNFAIP6, IL22RA2, ITGA2, NFE2L1, PLP1, PLD4, SEMA7A, FPR1, PGLYRP1, TICAM1, KLKB1, PXK, ZYX, BMP6, CCL26, FAS, P2RX7, CHID1, MAPK8, ABHD12, RBPJ, IL34, CCL22, CCL25, PTN, C2CD4B, TICAM2, NFE2L2, SNCA, CASP1, TLR6, CNR1, POLB, TRADD, CXCL1, NFKB1, TLR2, MDK, CCL3, SLIT2, PLA2G7, ALOX5AP, IL12B, ASH1L, BDKRB1, EGFR, PBK, TNFRSF1A, IL15, IRF5, REG3G, NLRP2, PIK3AP1, SLC11A1, CCL1
Column: Supplementary_Data2.xlsx-Sheet1-Table_SI_Inflammation_response_related_genes_of_Ensembl_database
Caption: obtained from the Ensembl database (https://www.ensembl.org/). After removing duplicate genes, 689 IRGs were identified (**Table SI**)  Inflammation response related genes of Ensembl database

Paper: PMC10587886
